Source: Rummagene, which extracts columns of genes from supplementary tables. Genes are given as human symbols even where the study used another organism, and not in the table's order.

Genes (1099): A2ML1 AARS1 ABCB10 ABCB7 ABCD3 ABCE1 ABCF1 ABHD10 ABRACL ACAA2 ACAD9 ACADM ACADSB ACADVL ACAT1 ACLY ACO1 ACO2 ACOT9 ACP1 ACTB ACTBL2 ACTR1A ADSL AFG3L2 AGK AHCY AHSA1 AIFM1 AIMP2 AK2 AKAP12 AKR1B1 ALDH18A1 ALDH1B1 ALDH2 ALDH4A1 ALDH5A1 ALDH7A1 ALDOA ALDOC ANP32A ANP32E ANXA4 ANXA5 ANXA6 AP3D1 APEX1 APOD APOO APOOL APRT ARCN1 ARF5 ARG1 ARG2 ARHGDIA ARL2 ARPC3 ARPC4 ASNS ATAD1 ATAD3A ATIC ATOX1 ATP1A1 ATP1B3 ATP5F1A ATP5F1B ATP5F1C ATP5F1D ATP5IF1 ATP5ME ATP5MF ATP5MG ATP5MK ATP5PB ATP5PD ATP5PF ATP5PO ATP6V1F ATXN2L AURKAIP1 AZGP1 BAK1 BANF1 BAX BCAP31 BCAT2 BCL2L13 BCS1L BLMH BPIFA1 C15orf61 C1QBP C8orf82 CA2 CACYBP CAD CALML5 CALR CAND1 CANX CAP1 CAPZA1 CAPZA2 CAPZB CASP14 CAT CBR1 CCDC22 CCDC47 CCDC51 CCT2 CCT3 CCT4 CCT5 CCT6A CCT7 CCT8 CDC37 CDC42 CDSN CFL1 CHCHD1 CHCHD3 CHCHD4 CHCHD6 CHDH CHORDC1 CISD1 CKAP4 CKAP5 CKB CKS1B CLIC1 CLNS1A CLPB CLPP CLTC CLU CMC1 CNBP CNOT1 CNOT12 COA1 COA3 COA6 COL1A1 COL1A2 COPA COPB2 COPS3 COQ8A COX10 COX11 COX15 COX16 COX19 COX20 COX4I1 COX5A COX5B COX6B1 COX6C COX7A2 COX7A2L COX7B COX7C COX8A COXFA4 CPA4 CPOX CPT2 CPVL CRLS1 CRYZ CS CSE1L CSRP2 CSTA CSTB CTPS1 CTSA CTSD CTTN CUTA CYB5B CYB5R3 CYC1 CYCS CYRIB DAD1 DAP3 DARS1 DARS2 DBI DBT DCAF11 DCD DDB1 DDOST DDRGK1 DDX1 DDX17 DDX21 DDX5 DDX6 DHODH DHX15 DHX30 DHX9 DIABLO DIAPH1 DIS3 DKC1 DLAT DLD DLST DMAC2L DMD DNAJA1 DNAJA3 DNAJB11 DNAJC10 DNAJC11 DNAJC19 DNAJC30 DNM2 DOCK7 DRG1 DSC1 DSC3 DSG1 DSP DYNC1H1 DYNLT1 ECH1 ECHS1 ECM1 ECSIT EEF1B2 EEF1D EEF1G EEF2 EFTUD2 EIF1 EIF2S1 EIF2S2 EIF3A EIF3B EIF3E EIF3F EIF3I EIF3L EIF3M EIF4A3 EIF4B EIF4G1 EIF4H EIF5A EIF6 EMC1 EMC2 ENAH ENO1 ENY2 EPRS1 ERH ERLIN2 ERP29 ESYT1 ETF1 ETFA ETFB ETFDH EXD2 EXOG EZR FABP5 FAM120B FAM162A FARSA FARSB FASN FASTKD4 FDXR FECH FEN1 FH FIS1 FKBP4 FKBP8 FLNA FLNB FOXRED1 FUBP1 FUNDC1 FUNDC2 FUS FXN G3BP1 GADD45GIP1 GANAB GAPDH GART GATD3 GCAT GCN1 GCSH GDI2 GEMIN7 GFM1 GGCT GGH GHITM GIGYF2 GK2 GLO1 GLOD4 GLRX5 GLS GMPS GOT2 GPD2 GPX4 GRHPR GRPEL1 GRPEL2 GSDMA GSR GSTP1 GTF2I H3C1 H4C1 HACD3 HADH HADHA HADHB HAGH HAX1 HCCS HCFC1 HDHD5 HDLBP HEBP2 HIBADH HIBCH HIGD1A HIGD2A HINT1 HINT2 HK1 HMGB2 HMGCL HNRNPA2B1 HNRNPA3 HNRNPAB HNRNPD HNRNPF HNRNPH1 HNRNPH3 HNRNPK HNRNPL HNRNPM HNRNPU HPRT1 HSD17B10 HSD17B4 HSDL1 HSP90AA1 HSP90AB1 HSP90B1 HSPA1A HSPA4 HSPA5 HSPA8 HSPA9 HSPB1 HSPD1 HSPE1 HSPH1 HTATSF1 HTRA2 HUWE1 HYDIN HYOU1 IARS1 IARS2 IDE IDH2 IDH3A IDH3B IGF2BP1 IGF2BP3 ILF2 ILF3 IMMP2L IMPDH2 IPO5 IPO7 IPO9 IQGAP1 IRS4 ISOC2 IVD IVL JCHAIN JUP KCTD12 KGD4 KHSRP KIF11 KPNA2 KPNA3 KPNB1 KPRP KRT2 KTN1 LACTB LAMP1 LAMP2 LARS1 LBR LDHA LDHB LETM1 LGALS3BP LGALS7 LGMN LONP1 LRPPRC LRRC59 LSM2 LSM3 LSM5 LTF LYRM7 LYZ MAGEF1 MALSU1 MAP1B MAP4 MARCKS MARCKSL1 MATR3 MAVS MCCC2 MCM2 MCM3 MCM4 MCM6 MCM7 MCU MCUB MCUR1 MDH1 MDH2 ME2 MFN2 MGST3 MICU1 MICU2 MIF MIMS1 MIMS2 MISO1 MKKS MOGS MPC2 MPV17 MPV17L2 MRE11 MRPL1 MRPL10 MRPL11 MRPL12 MRPL13 MRPL14 MRPL15 MRPL16 MRPL17 MRPL18 MRPL19 MRPL2 MRPL20 MRPL21 MRPL22 MRPL23 MRPL24 MRPL27 MRPL28 MRPL3 MRPL30 MRPL32 MRPL35 MRPL37 MRPL38 MRPL39 MRPL4 MRPL40 MRPL41 MRPL42 MRPL43 MRPL44 MRPL45 MRPL46 MRPL47 MRPL48 MRPL49 MRPL50 MRPL51 MRPL52 MRPL53 MRPL54 MRPL55 MRPL57 MRPL58 MRPL9 MRPS10 MRPS11 MRPS12 MRPS14 MRPS15 MRPS16 MRPS17 MRPS18A MRPS18B MRPS18C MRPS2 MRPS21 MRPS22 MRPS23 MRPS24 MRPS25 MRPS26 MRPS27 MRPS28 MRPS30 MRPS31 MRPS33 MRPS34 MRPS35 MRPS5 MRPS6 MRPS7 MRPS9 MRS2 MSH2 MSH6 MSN MT-ATP6 MT-CO1 MT-CO2 MT-CO3 MT-CYB MT-ND4 MT-ND5 MTCH2 MTFP1 MTHFD1 MTHFD1L MTHFD2 MTIF2 MTPN MTX1 MTX2 MTX3 MYBBP1A MYCBP MYH10 MYH9 MYL6 MYO1C NACA NAP1L1 NAP1L4 NASP NAXE NCAPG NCCRP1 NDUFA10 NDUFA11 NDUFA12 NDUFA2 NDUFA5 NDUFA6 NDUFA7 NDUFA8 NDUFA9 NDUFAB1 NDUFAF1 NDUFAF2 NDUFAF3 NDUFAF4 NDUFB1 NDUFB10 NDUFB11 NDUFB3 NDUFB4 NDUFB5 NDUFB6 NDUFB7 NDUFB8 NDUFB9 NDUFS1 NDUFS2 NDUFS3 NDUFS4 NDUFS5 NDUFS6 NDUFS7 NDUFS8 NDUFV1 NDUFV2 NIF3L1 NIPSNAP1 NIPSNAP2 NLN NLRX1 NME1 NME3 NNT NOM1 NONO NPEPPS NPM1 NSDHL NSF NT5C3A NUCLEOLIN NUDC NUDT19 NUP205 NUP62 NUTF2 OAT OCIAD1 OCIAD2 OGDH OLA1 OMA1 OPA1 OTUD4 OXA1L OXCT1 P4HB PA2G4 PABPC1 PABPC4 PAICS PAM16 PARK7 PARP1 PCBP1 PCBP2 PCK2 PCMT1 PCNA PCNP PCYOX1 PCYOX1L PDCD5 PDCD6IP PDE12 PDF PDGFA PDHA1 PDHB PDHX PDIA3 PDIA4 PDIA6 PDSS1 PEBP1 PFAS PFDN5 PFDN6 PFKFB3 PFKL PFKM PFN1 PFN2 PGAM1 PGAM5 PGD PGK1 PGRMC1 PGS1 PHB1 PHB2 PHF6 PHGDH PIP PISD PITRM1 PKM PKP1 PLEKHG4B PLGRKT PLOD1 PLS3 PMPCA PMPCB PNKD PNP POF1B POLDIP2 PPA1 PPA2 PPIA PPIB PPIF PPP2R1A PRDX1 PRDX2 PRDX3 PRDX4 PRDX5 PRDX6 PRKAR2A PRKCSH PRKDC PRMT5 PRPF31 PRPF6 PRPF8 PSAT1 PSMA1 PSMA2 PSMA3 PSMA4 PSMA5 PSMA6 PSMB2 PSMB3 PSMC2 PSMC3 PSMC4 PSMC5 PSMC6 PSMD1 PSMD11 PSMD12 PSMD13 PSMD14 PSMD2 PSMD3 PSMD7 PSMD8 PSME1 PSME3 PTBP1 PTCD3 PTGES2 PTGES3 PTMA PTPMT1 PTPN1 PTPN13 PTRH2 PYGB QPCT QPCTL RAB10 RAB31 RAB5A RAB5B RAB5C RAB7A RACK1 RAD23B RAN RANBP1 RAP2C RARS1 RARS2 RBM10 RBM3 RBM39 RCN2 RDH13 REEP5 RHOT1 RHOT2 RIDA RIOK1 RMND1 RNH1 RNPEP ROMO1 RPA1 RPA2 RPA3 RPL10A RPL11 RPL12 RPL13 RPL14 RPL15 RPL17 RPL18 RPL18A RPL19 RPL21 RPL22 RPL23 RPL23A RPL24 RPL27 RPL27A RPL28 RPL29 RPL3 RPL30 RPL31 RPL34 RPL35 RPL35A RPL37A RPL38 RPL4 RPL5 RPL6 RPL7 RPL7A RPL8 RPL9 RPLP1 RPLP2 RPN1 RPN2 RPS11 RPS12 RPS13 RPS14 RPS15 RPS15A RPS16 RPS18 RPS19 RPS2 RPS20 RPS21 RPS23 RPS24 RPS25 RPS27 RPS28 RPS29 RPS3 RPS3A RPS4X RPS5 RPS6 RPS7 RPS8 RPS9 RPUSD3 RTCB RUBCN RUVBL1 RUVBL2 S100A11 S100A14 S100A8 S100A9 SAMM50 SARM1 SARS2 SBSN SCO1 SCO2 SCP2 SDHA SDHB SDHC SDHD SDR39U1 SEC61A1 SEC61G SERBP1 SERPINB12 SERPINB3 SERPINH1 SET SF3A1 SF3B1 SF3B3 SF3B6 SFPQ SFXN1 SFXN2 SFXN3 SFXN4 SHMT2 SIRT2 SKP1 SLC1A5 SLC25A1 SLC25A10 SLC25A11 SLC25A12 SLC25A13 SLC25A14 SLC25A15 SLC25A19 SLC25A20 SLC25A22 SLC25A24 SLC25A28 SLC25A3 SLC25A30 SLC25A32 SLC25A38 SLC25A4 SLC25A40 SLC25A5 SLC25A6 SLC30A9 SLC35A4 SLC3A2 SLIRP SMC1A SMC1B SMC2 SMIM20 SND1 SNRNP200 SNRPD1 SNRPD2 SNRPD3 SNRPE SNRPF SNRPG SOD1 SOD2 SPAG9 SPG7 SPTAN1 SPTBN1 SQOR SRP14 SRP54 SRP68 SRP9 SRRM2 SRRT SRSF1 SRSF3 SSB SSBP1 SSR1 SSR3 SSR4 SSRP1 STIP1 STK38 STK38L STMN1 STMN2 STOML2 STRAP STX12 SUCLA2 SUCLG1 SUPT16H SUPV3L1 SURF1 SURF4 SYAP1 SYNCRIP SYNJ2BP TAB1 TADA2B TAGLN2 TALDO1 TAMM41 TARDBP TARS1 TARS2 TBCA TCOF1 TCP1 TFAM TGM1 TGM3 THOC2 TIMM10 TIMM10B TIMM13 TIMM17A TIMM17B TIMM21 TIMM22 TIMM29 TIMM44 TIMM50 TIMM8A TIMM8B TIMM9 TIMMDC1 TKT TLN1 TMED10 TMEM109 TMEM11 TMEM126A TMEM126B TMEM14C TMEM160 TMEM177 TMEM186 TMEM223 TMEM242 TMEM256 TMEM65 TMEM70 TMLHE TMOD3 TMPO TMSB10 TNPO1 TOMM20 TOMM22 TOMM34 TOMM40 TOMM6 TOMM70 TOPAZ1 TPI1 TPR TRABD TRAP1 TRIM21 TRIM28 TRMT10C TRMT112 TRUB2 TSFM TTC19 TUBA4A TUBB TUBB3 TUBB8 TUFM TXN TXN2 TXNDC12 TXNDC17 U2AF2 U2SURP UBA1 UBA6 UBAP2L UBE2L3 UBE2O UBR4 UCHL1 UCHL3 UFM1 UGGT1 UQCC1 UQCC2 UQCC3 UQCC5 UQCC6 UQCR10 UQCR11 UQCRB UQCRC1 UQCRC2 UQCRQ USO1 UTRN VAPA VCL VCP VDAC1 VDAC2 VDAC3 VIM VPS35 VWA8 WARS1 WDR77 XPO1 XPO5 XPOT XRCC5 XRCC6 YARS1 YBX1 YME1L1 YWHAB YWHAE YWHAG YWHAQ YWHAZ
Column: mmc2.xlsx-Results_all-Unnamed_4
Caption: subunit coverage of 91% (Amunts et al., 2015, Greber et al., 2015) (Figure 1B; **Table S1**)  Table S1. SILAC Analysis of C12ORF62 versus Wild-Type, Related to Figure 1

Genes (77): DAP3 GADD45GIP1 MRPL1 MRPL10 MRPL11 MRPL12 MRPL13 MRPL14 MRPL15 MRPL16 MRPL17 MRPL18 MRPL19 MRPL2 MRPL20 MRPL21 MRPL22 MRPL23 MRPL24 MRPL27 MRPL28 MRPL3 MRPL30 MRPL32 MRPL35 MRPL37 MRPL38 MRPL39 MRPL4 MRPL40 MRPL41 MRPL42 MRPL43 MRPL44 MRPL45 MRPL46 MRPL47 MRPL48 MRPL49 MRPL50 MRPL51 MRPL52 MRPL53 MRPL54 MRPL55 MRPL57 MRPL58 MRPL9 MRPS10 MRPS11 MRPS12 MRPS14 MRPS15 MRPS16 MRPS17 MRPS18A MRPS18B MRPS18C MRPS2 MRPS21 MRPS22 MRPS23 MRPS24 MRPS25 MRPS26 MRPS27 MRPS28 MRPS30 MRPS31 MRPS33 MRPS34 MRPS35 MRPS5 MRPS6 MRPS7 MRPS9 PTCD3
Column: mmc2.xlsx-Mitoch_ribosomal_proteins-Unnamed_4
Caption: subunit coverage of 91% (Amunts et al., 2015, Greber et al., 2015) (Figure 1B; **Table S1**)  Table S1. SILAC Analysis of C12ORF62 versus Wild-Type, Related to Figure 1

Genes (75): DAP3 GADD45GIP1 MRPL1 MRPL10 MRPL11 MRPL12 MRPL13 MRPL14 MRPL15 MRPL16 MRPL17 MRPL18 MRPL19 MRPL2 MRPL20 MRPL21 MRPL22 MRPL23 MRPL24 MRPL27 MRPL28 MRPL3 MRPL30 MRPL32 MRPL35 MRPL37 MRPL38 MRPL39 MRPL4 MRPL40 MRPL41 MRPL42 MRPL43 MRPL44 MRPL45 MRPL46 MRPL47 MRPL48 MRPL49 MRPL50 MRPL51 MRPL52 MRPL53 MRPL54 MRPL55 MRPL57 MRPL58 MRPL9 MRPS10 MRPS11 MRPS12 MRPS14 MRPS15 MRPS16 MRPS17 MRPS18A MRPS18B MRPS18C MRPS2 MRPS21 MRPS22 MRPS23 MRPS25 MRPS26 MRPS27 MRPS30 MRPS31 MRPS33 MRPS34 MRPS35 MRPS5 MRPS6 MRPS7 MRPS9 PTCD3
Column: mmc2.xlsx-Mitoch_ribosomal_proteins-Unnamed_5
Caption: subunit coverage of 91% (Amunts et al., 2015, Greber et al., 2015) (Figure 1B; **Table S1**)  Table S1. SILAC Analysis of C12ORF62 versus Wild-Type, Related to Figure 1

Genes (29): CMC1 COA1 COA3 COA6 COX10 COX11 COX15 COX16 COX19 COX20 COX4I1 COX5A COX5B COX6B1 COX6C COX7A2 COX7A2L COX7B COX7C COX8A COXFA4 MT-CO1 MT-CO2 MT-CO3 SCO2 SMIM20 SOD2 SURF1 SYNJ2BP
Column: mmc2.xlsx-COX_biogenesis-Unnamed_4
Caption: subunit coverage of 91% (Amunts et al., 2015, Greber et al., 2015) (Figure 1B; **Table S1**)  Table S1. SILAC Analysis of C12ORF62 versus Wild-Type, Related to Figure 1

Paper: PMC5055049
